Paper: PMC13756535
Gene lists read by software from the paper's tables and supplementary files (Rummagene). Names were converted to human gene symbols, whatever the organism studied; row order is not kept.

Column: v1.xml-Table_1-Gene
Genes (6): CKAP4, INHBA, TCEAL1, DKK1, BCL2, CX3CL1
